Paper: PMC4275227
Gene lists read by software from the paper's tables and supplementary files (Rummagene). Names were converted to human gene symbols, whatever the organism studied; row order is not kept.

Column: pone.0115383.s001.xlsx-Sheet_1-Unnamed_2
Caption: Table 1. The allele frequency and copy number of these GAs are depicted in **S1 Table**  Detailed results of GA's including gene affected, type of alteration, allele frequency or copy number. (XLSX)  Click here for additional data file
Genes (59): APC ARID1A ARID2 ATM BAP1 BCR BRAF CBL CCND1 CCNE1 CDH1 CDK12 CDK6 CDKN2A CDKN2B CRBN CREBBP CSF1R EGFR EPHA7 EPHB1 ERBB2 FBXW7 FGF10 FGF19 FGF3 FGF4 FGFR2 GRIN2A IDH1 IDH2 KAT6A KDM6A KRAS MCL1 MDM2 MET MLH1 MSH6 MYC NF1 NFKBIA NOTCH3 NOTCH4 PBRM1 PIK3CA PIK3R1 PTEN RICTOR SMAD4 SPEN STAT4 STK11 TET2 TP53 TSC1 TSC2 VHL WT1

Column: pone.0115383.s001.xlsx-Sheet_1-Unnamed_10
Genes (41): APC ARID1A ARID2 ASXL1 ATM BAP1 BRCA1 BRCA2 CCND1 CCND3 CDH5 CDKN2A CDKN2B CSF1R EGFR ERBB2 EZH2 FBXW7 FGFR3 KDM6A KRAS MAP3K1 MDM2 MLH1 MSH2 MSH6 MYC NF1 NF2 NRAS PALB2 PBRM1 PIK3CA PTCH1 PTEN SETD2 SMAD4 SMARCA4 STK11 TBX3 TP53
